Gene lists read by software from the paper's tables and supplementary files (Rummagene). Names were converted to human gene symbols, whatever the organism studied; row order is not kept.

Genes (5): BTF3, EIF3D, KPNB1, MYH9, RBM39
Column: ijms-25-00540.nxml--Gene
Caption: the two screenings and obtained five matrine anti-canine mammary tumor cell line action targets (**Table 1**)  Core targets of matrine-acting canine mammary tumor cellsCHMmBTF3MYH9KPNB1EIF3DRBM39

Paper: PMC10779273
